Source: Rummagene, which extracts columns of genes from supplementary tables. Genes are given as human symbols even where the study used another organism, and not in the table's order.

Genes (63): NIPBL, SETD2, SETBP1, CEBPA, KRAS, KIT, CSF3R, NRAS, BRAF, SF3B1, MED12, EZH2, CDKN2A, KANSL1, KMT2A, GATA2, PRPF8, EP300, RIT1, KMT2D, KMT2C, STAG2, JAK2, RUNX1, PDS5B, DDX3X, ASXL1, DDX41, PDGFRA, PTPN11, DNMT3A, GNAS, PTPRF, SMG1, IDH1, KDM6A, FLT3, RAD21, MTA2, WT1, NPM1, WAPL, GATA1, ETV6, PRPF40B, NF1, BCORL1, IKZF1, SRSF2, TET2, BCOR, FBXW7, TP53, CBL, CUX1, BRCC3, RB1, PHF6, CREBBP, ASXL2, SMC1A, MYC, IDH2
Column: JHA2-3-794-s003.xlsx-Sheet1-Gene
Caption: either post cycle 3 (PC3) or post cycle 6 (PC6) (Figure 1A and Table **S3**)  Table S3 Information  Click here for additional data file

Genes (107): SF3A1, PDS5B, EED, MAU2, WT1, PTPRF, DNMT3A, LUC7L2, ETNK1, SETBP1, IKZF3, ASXL2, STAT5B, WAPL, GNAS, STAG1, HNRNPK, BRCC3, NIPBL, SETD2, SETDB1, KIT, PTPN11, RAD21, DIS3, JAK1, SRCAP, SF3B1, SRSF2, MYD88, JAK2, CREBBP, TERT, CSF3R, EP300, MYC, SMC1A, KRAS, CDKN2A, IDH1, SF1, RB1, CTCF, ZRSR2, DHX15, ATRX, HRAS, GATA1, FBXW7, SMC3, GATA3, IDH2, U2AF1, ASXL1, PRDM1, KMT2A, KDM5A, U2AF2, KDM6A, DDX41, PTEN, KMT2E, MPL, SUZ12, ATM, CBL, RUNX1, PDGFRA, DDX3X, NRAS, BRINP3, NF1, PRPF8, NOTCH1, PHF6, KMT2D, KMT2C, STAT3, MTA2, PRPF40B, BRAF, STAG2, TET2, JAK3, BCORL1, TP53, PPM1D, NPM1, PIGA, RIT1, SMG1, FLT3, SH2B3, IKZF1, CHEK2, GNB1, ETV6, GATA2, TCL1A, CUX1, BCOR, MED12, CEBPA, CBLB, CALR, CSF1R, EZH2
Column: JHA2-3-794-s001.xlsx-ClAJJun2020CM1_primary_targets-GNB1
Caption: allowed detection of somatic variants of 108 genes commonly mutated in myeloid malignancies (Table **S1**)  Table S1 Information  Click here for additional data file

Paper: PMC9421974
